Source: Rummagene, which extracts columns of genes from supplementary tables. Genes are given as human symbols even where the study used another organism, and not in the table's order.

Genes (19): ALKAL2 ARFGEF3 ATP1B2 EGF EHD3 ERP27 LTF LYG1 MAP4 PHLDA3 PPP1R3C SLC16A5 SLPI SNX24 TMEM54 TRIM26 TSPYL5 VIM ZNF518B
Column: mmc17.xlsx-Sheet1-Unnamed_1; mmc17.xlsx-Sheet1-Unnamed_2; mmc18.xlsx-Sheet1-Unnamed_1; mmc18.xlsx-Sheet1-Unnamed_2; mmc20.xlsx-Sheet1-Unnamed_1; and 12 more
Caption: Table S10Analysis of association between 19 robust age-related genes and estimated glomerular filtration rate in the TRANSLATE Study

Genes (33): ADAMTS5 ALKAL2 APLNR ARFGEF3 ARPC1A ATP1B2 EGF EHD3 EIF4G1 ERP27 GUCY1A2 LTF LYG1 MAP4 NCS1 NREP NUDT3 PDZK1IP1 PHLDA3 PPP1R3C PTCHD4 SARS2 SLC16A5 SLC30A8 SLPI SNX24 TMEM54 TRIM26 TSPYL5 USH1C VIM WDR55 ZNF518B
Column: mmc10.xlsx-Sheet1-Unnamed_2; mmc10.xlsx-Sheet1-Unnamed_3; mmc9.xlsx-Sheet1-Unnamed_1; mmc8.xlsx-Sheet1-Unnamed_1; mmc8.xlsx-Sheet1-Unnamed_2
Caption: Table S3Effect of adjustment for comorbidities (body mass index, hypertension, and diabetes) on association between age and renal expression of 37 genes from the discovery analysis–sensitivity analysis in the TRANSLATE Study

Genes (16): ATP1B2 EGF EHD3 ERP27 LTF LYG1 MAP4 PPP1R3C SLC16A5 SLPI SNX24 TMEM54 TRIM26 TSPYL5 VIM ZNF518B
Column: mmc27.xlsx-Sheet1-Unnamed_8
Caption: Table S20CpG sites associated with renal expression of age-related genes in the TRANSLATE Study

Paper: PMC6390171
